Gene lists read by software from the paper's tables and supplementary files (Rummagene). Names were converted to human gene symbols, whatever the organism studied; row order is not kept.

Genes (6): GAPDH TOP1 IVL SRRM2 ANGPTL4 MYH9
Column: mmc1.docx-1-Antibody

Paper: PMC12616089
